Source: Rummagene, which extracts columns of genes from supplementary tables. Genes are given as human symbols even where the study used another organism, and not in the table's order.

Genes (5): AIF1, CNR1, GFAP, GPR55, TRPV1
Column: ijms-24-15949.nxml--Primary_Antibody
Caption: GPR55, and PPARɣ (single immunostaining) or with a cocktail of primary antibodies (double immunostaining) (**Table 2**)  Primary antibodies used in the studyCB1RCB2RGPR55GFAPIBA1PPARɣTRPV1

Paper: PMC10648827
